Paper: PMC6133715 (part 6 of 7)
Gene lists read by software from the paper's tables and supplementary files (Rummagene). Names were converted to human gene symbols, whatever the organism studied; row order is not kept.

Column: NIHMS979718-supplement-Sup_Table_3.xlsx-ExtFig6d_ScrapingsAllTypes-Unnamed_0
Caption: a reproducible distribution of cell types across patients (Fig. 1b,c; Extended Data Figs. 1c–e&2a–e; **Supplementary Table 3**)
Genes (408): ACSL1, ACSL4, ACTB, ADAM28, ADAM8, ADGRG3, AGR3, AHNAK, AHR, AIF1, AKAP12, AKAP13, ALAS1, ALOX15, ALOX5, ALOX5AP, ANXA5, APP, AQP9, AREG, ARG2, ARHGDIB, ARHGEF6, ARPC2, ATP1A1, ATP6V0A2, BASP1, BCL2A1, BEST1, BHLHE40, BIRC3, BMP2K, BTF3, BTG1, BTG2, BTK, C1QC, C5AR1, CALM2, CAP1, CAPG, CAPN13, CAPS, CCL3, CCL4, CCL5, CD14, CD163, CD2, CD38, CD3D, CD3E, CD3G, CD44, CD52, CD53, CD63, CD68, CD69, CD7, CD74, CD83, CD84, CD86, CD8A, CD9, CD96, CDH26, CDHR3, CDKN1A, CELF2, CFAP144, CFL1, CHL1, CIMAP3, CIMIP1, CLC, CLEC4E, CLEC7A, CLU, CMTM2, CMTM6, CNN3, CORO1A, COTL1, CPA3, CPVL, CREM, CSF1, CSF3R, CTSL, CTSS, CXCL2, CXCL3, CXCL8, CXCR2, CXCR4, CYBB, CYTIP, DDX5, DLC1, DNAJA1, DNAJB1, DST, DUSP1, DUSP2, DUSP6, ECE1, EEF1A1, EEF2, EGFR, EGLN3, EGR1, EGR3, EIF1, EIF4A2, ELF1, ELL2, EMB, ENPP3, ETS1, EVI2B, EVL, FCER1G, FCGR2A, FCGR3A, FCGR3B, FFAR2, FGL2, FKBP5, FMO2, FOS, FOSB, FOXP1, FPR1, FPR2, FRMD4B, FTH1, FTL, FYB1, G0S2, GADD45B, GALC, GAPDH, GAPT, GATA2, GCA, GCSAML, GK, GLUL, GMFG, GPR183, GPR65, GRAP2, GRB2, GZMA, GZMB, H3-3B, HCAR2, HCAR3, HCLS1, HDC, HIF1A, HLA-A, HLA-B, HLA-C, HLA-DMA, HLA-DPA1, HLA-DPB1, HLA-DQA1, HLA-DQA2, HLA-DQB1, HLA-DQB2, HLA-DRA, HLA-DRB1, HLA-DRB5, HLA-E, HNRNPA2B1, HPGD, HPGDS, HSP90AA1, HSP90AB1, HSP90B1, HSPA1A, HSPA1B, HSPA5, HSPA8, ICAM1, ID2, IFI30, IFITM2, IFITM3, IFNGR1, IFT57, IGSF6, IL17RB, IL1B, IL1R2, IL1RN, IL32, IL33R, ITGA1, ITGAX, ITGB2, ITM2B, IVNS1ABP, JAML, JUN, JUNB, KIT, KLF6, KRT15, KRT5, KRT74, LAPTM4A, LAPTM5, LAX1, LCP1, LCP2, LDHB, LEO1, LGALS1, LIMS1, LITAF, LMNA, LPCAT2, LRG1, LRRK2, LST1, LYZ, MAOB, MBNL1, MCL1, MNDA, MPZL2, MS4A2, MS4A6A, MS4A7, MSN, MT1E, MT1X, MT2A, MXD1, MYL6, MYOF, NABP1, NAMPT, NAP1L1, NCF2, NCOR2, NDFIP2, NDRG1, NEDD9, NFAT5, NFKBIA, NFKBIZ, NIN, NOS2, NPC2, NR4A1, NR4A2, NR4A3, NSMCE1, NTRK2, NTS, OAZ1, OLR1, OSBPL8, PABPC1, PDE4B, PELI1, PFKFB3, PFN1, PGK1, PHACTR1, PHLDA1, PLAUR, PLEK, PLEK2, PLIN2, PNRC1, POSTN, PPP1R15A, PRDX5, PROK2, PSAP, PTGS1, PTGS2, PTHLH, PTMA, PTPRB, PTPRC, PTPRCAP, PTPRE, RAC2, RACK1, RASGEF1B, RASSF5, RESF1, RGS1, RGS11, RGS12, RGS13, RGS14, RGS2, RGS21, RHEX, RHOB, RILPL2, RIPK2, RIPOR2, RNF149, ROPN1L, RPL10A, RPL12, RPL13, RPL13A, RPL15, RPL23A, RPL28, RPL3, RPL32, RPL4, RPL5, RPL7A, RPL8, RPLP1, RPS12, RPS14, RPS18, RPS19, RPS2, RPS24, RPS3, RPS4X, RPS5, RPS6, RPS8, RSPH1, S100A2, S100A8, S100A9, SAMSN1, SARAF, SDCBP, SEC14L1, SELENOK, SELL, SEMA5A, SERPINA1, SERPINB9, SERPINF1, SH3BGRL3, SIGLEC6, SKIL, SLA, SLC11A1, SLC18A2, SLC25A37, SLC25A6, SLC2A3, SLC6A6, SMAP2, SMCHD1, SNTN, SOD2, SPMIP6, SRGN, SSR4, STK17B, SWAP70, SYNE1, TAGAP, TENT5A, TESPA1, TFF3, THBS1, TIMP1, TLR2, TMEM123, TMEM154, TMEM176B, TMEM190, TMSB10, TMSB4X, TNC, TNFAIP3, TNFAIP8, TNFRSF10C, TPM3, TPM4, TPPP3, TPSAB1, TPSD1, TREM1, TSC22D3, TSPAN1, TUBA1A, TUBB4B, TYROBP, UBB, VIM, VWA5A, YPEL5, ZEB2, ZFP36, ZFP36L2, ZNF331

Column: NIHMS979718-supplement-Sup_Table_3.xlsx-ExtFig6d_ScrapingsAllTypes-gene
Caption: a reproducible distribution of cell types across patients (Fig. 1b,c; Extended Data Figs. 1c–e&2a–e; **Supplementary Table 3**)
Genes (446): ACSL1, ACSL4, ACTB, ADAM28, ADAM8, ADGRG3, AGR2, AGR3, AHNAK, AHR, AIF1, AKAP12, AKAP13, ALAS1, ALDH1A1, ALOX15, ALOX5, ALOX5AP, ANXA5, APP, AQP9, AREG, ARG2, ARHGDIB, ARHGEF6, ARPC2, ATP1A1, ATP6V0A2, BASP1, BCL2A1, BEST1, BHLHE40, BIRC3, BMP2K, BPIFA1, BTF3, BTG1, BTG2, BTK, C1QC, C5AR1, CALM2, CAP1, CAPG, CAPN13, CAPS, CCL3, CCL4, CCL5, CD14, CD163, CD2, CD38, CD3D, CD3E, CD3G, CD44, CD52, CD53, CD55, CD63, CD68, CD69, CD7, CD74, CD83, CD84, CD86, CD8A, CD9, CD96, CDH26, CDHR3, CDKN1A, CEACAM5, CELF2, CFAP144, CFL1, CHL1, CIMAP3, CIMIP1, CLC, CLEC4E, CLEC7A, CLU, CMTM2, CMTM6, CNN3, CORO1A, COTL1, CP, CPA3, CPVL, CREM, CSF1, CSF3R, CST3, CTSB, CTSL, CTSS, CXCL2, CXCL3, CXCL8, CXCR2, CXCR4, CYBB, CYTIP, DDX5, DLC1, DNAJA1, DNAJB1, DST, DUSP1, DUSP2, DUSP6, ECE1, EEF1A1, EEF2, EGFR, EGLN3, EGR1, EGR3, EIF1, EIF4A2, ELF1, ELL2, EMB, ENPP3, ETS1, EVI2B, EVL, F3, FCER1G, FCGR2A, FCGR3A, FCGR3B, FFAR2, FGL2, FKBP5, FMO2, FOS, FOSB, FOXP1, FPR1, FPR2, FRMD4B, FTH1, FTL, FYB1, G0S2, GADD45B, GALC, GAPDH, GAPT, GATA2, GCA, GCSAML, GK, GLUL, GMFG, GPR183, GPR65, GRAP2, GRB2, GZMA, GZMB, H3-3B, HCAR2, HCAR3, HCLS1, HDC, HIF1A, HLA-A, HLA-B, HLA-C, HLA-DMA, HLA-DPA1, HLA-DPB1, HLA-DQA1, HLA-DQA2, HLA-DQB1, HLA-DQB2, HLA-DRA, HLA-DRB1, HLA-DRB5, HLA-E, HNRNPA2B1, HPGD, HPGDS, HSP90AA1, HSP90AB1, HSP90B1, HSPA1A, HSPA1B, HSPA5, HSPA8, ICAM1, ID2, IFI30, IFITM2, IFITM3, IFNGR1, IFT57, IGSF6, IL17RB, IL1B, IL1R2, IL1RN, IL32, IL33R, ITGA1, ITGAX, ITGB2, ITM2B, IVNS1ABP, JAML, JUN, JUNB, KIT, KLF6, KRT15, KRT19, KRT5, KRT7, LAPTM4A, LAPTM5, LAX1, LCN2, LCP1, LCP2, LDHB, LEO1, LGALS1, LGALS3, LIMS1, LITAF, LMNA, LPCAT2, LRG1, LRRK2, LST1, LYPD2, LYZ, MAOB, MBNL1, MCL1, MNDA, MPZL2, MS4A2, MS4A6A, MS4A7, MSMB, MSN, MT1E, MT1X, MT2A, MXD1, MYL6, MYOF, NABP1, NAMPT, NAP1L1, NCF2, NCOR2, NDFIP2, NDRG1, NEDD9, NFAT5, NFKBIA, NFKBIZ, NIN, NOS2, NPC2, NR4A1, NR4A2, NR4A3, NSMCE1, NTRK2, NTS, OAZ1, OLR1, OSBPL8, PABPC1, PDE4B, PELI1, PFKFB3, PFN1, PGK1, PHACTR1, PHLDA1, PIGR, PLAUR, PLEK, PLIN2, PNRC1, POSTN, PPP1R15A, PRDX5, PROK2, PSAP, PSCA, PTGS1, PTGS2, PTHLH, PTMA, PTPRB, PTPRC, PTPRCAP, PTPRE, RAC2, RACK1, RASGEF1B, RASSF5, RESF1, RGS1, RGS13, RGS2, RHEX, RHOB, RILPL2, RIPK2, RIPOR2, RNF149, ROPN1L, RPL10, RPL10A, RPL11, RPL12, RPL13, RPL13A, RPL15, RPL19, RPL23A, RPL26, RPL27, RPL28, RPL3, RPL30, RPL31, RPL32, RPL34, RPL35A, RPL4, RPL5, RPL7A, RPL8, RPLP1, RPLP2, RPS11, RPS12, RPS14, RPS15A, RPS18, RPS19, RPS2, RPS20, RPS21, RPS23, RPS24, RPS25, RPS27, RPS27A, RPS29, RPS3, RPS4X, RPS5, RPS6, RPS8, RSPH1, S100A2, S100A4, S100A6, S100A8, S100A9, S100P, SAMSN1, SARAF, SAT1, SDCBP, SEC14L1, SELENOK, SELL, SEMA5A, SERPINA1, SERPINB9, SERPINF1, SH3BGRL3, SIGLEC6, SKIL, SLA, SLC11A1, SLC18A2, SLC25A37, SLC25A6, SLC2A3, SLC6A6, SLPI, SMAP2, SMCHD1, SNTN, SOD2, SPMIP6, SRGN, SSR4, STK17B, SWAP70, SYNE1, TACSTD2, TAGAP, TENT5A, TESPA1, TFF3, THBS1, TIMP1, TLR2, TMEM123, TMEM154, TMEM176B, TMEM190, TMSB10, TMSB4X, TNC, TNFAIP3, TNFAIP8, TNFRSF10C, TPM3, TPM4, TPPP3, TPSAB1, TPSD1, TREM1, TSC22D3, TSPAN1, TUBA1A, TUBB4B, TYROBP, UBB, VIM, VMO1, VWA5A, WFDC2, YPEL5, ZEB2, ZFP36, ZFP36L2, ZNF331

Column: NIHMS979718-supplement-Sup_Table_3.xlsx-ExtFig9b_Pseudotime_Corr-Unnamed_0
Caption: a reproducible distribution of cell types across patients (Fig. 1b,c; Extended Data Figs. 1c–e&2a–e; **Supplementary Table 3**)
Genes (117): AGR2, ALCAM, ALDH1A1, ALDH3A2, ANOS1, ANXA1, ANXA2, B2M, BCAM, BPIFB1, C1R, CAVIN1, CCN1, CCN2, CD55, CH25H, CLDN4, CLDN7, CLINT1, COL7A1, CP, CST3, CSTB, CXCL17, CYB5A, CYP24A1, DKK3, DLK2, DLL1, DSC3, DST, EGR1, ELF3, EZR, FAM3D, FLNA, FN1, FOS, G0S2, GABRP, GDF15, GPR155, GSTP1, HSPB1, IFI27, IGFBP7, ITM2A, JAG2, JUNB, KLF6, KRT15, KRT17, KRT18, KRT5, KRT7, KRT8, LAMA3, LAMB1, LAMB3, LCN2, LGALS3, LYPD2, MDK, MGST1, MSLN, MSMB, MYC, NPPC, NRCAM, PDPN, PI3, PIGR, PIK3R1, PLAC8, POSTN, PRDX1, PRNP, PSCA, RARRES1, RASSF6, RPLP1, RPS6, S100A2, S100A4, S100A6, S100P, SAT1, SCGB1A1, SERPINB3, SERPINF1, SLC23A2, SLC31A1, SLC6A6, SLPI, SPINK5, SPRY2, ST6GAL2, STEAP4, SULT1E1, TCIM, TGFB2, THSD4, TMSB10, TMSB4X, TNC, TNFSF10, TP63, TPRG1, TSC22D1, TSPAN1, TXN, VCAN, VMO1, WFDC2, WNT10A, XBP1, ZFP36L2

Column: NIHMS979718-supplement-Sup_Table_3.xlsx-ExtFig10h_SecInfTurbandPolyp-Unnamed_0; NIHMS979718-supplement-Sup_Table_3.xlsx-ExtFig10h_SecInfTurb-Unnamed_0
Caption: a reproducible distribution of cell types across patients (Fig. 1b,c; Extended Data Figs. 1c–e&2a–e; **Supplementary Table 3**)
Genes (526): A4GALT, ABLIM1, ACIN1, ACTG1, ACTR2, ACTR3, ADAM10, ADAM28, ADH7, ADIRF, AGR2, AHNAK, AIMP1, AKAP9, AKR1C2, ALDH1A1, ALDH1A3, ALDH2, ALDH3A1, ALDH3A2, ALDOA, ALOX15, AMD1, ANAPC16, ANKRD12, ANKRD36, ANKRD36C, ANXA1, APOL6, AQP3, ARCN1, ARF1, ARF4, ARHGDIB, ARHGEF12, ARID4B, ARIH1, ARPC5, ASS1, ATF3, ATF4, ATF6, ATP1A1, ATP1B1, ATP1B3, ATP2A2, ATP5F1A, ATP5F1B, ATP5F1C, ATP5F1E, ATP5MC2, ATP5ME, ATP5MG, ATP5MJ, ATP5PB, ATP6V1E1, BCAP31, BCAS1, BCL2A1, BLTP1, BPIFB1, BTG2, BZW1, C12orf57, C3, C6orf62, CALM1, CALR, CAP1, CAPN2, CBR1, CCDC47, CCT3, CD164, CD44, CD47, CD59, CD74, CD9, CDC42BPA, CDH1, CEACAM6, CEMIP2, CHCHD2, CHMP2B, CHMP5, CIB1, CIRBP, CLDN4, CLEC7A, CLU, CNBP, COPA, COX16, COX4I1, COX5A, COX6B1, COX7B, COX8A, COXFA4, COXFA4L3, CSNK1A1, CST1, CST3, CSTA, CSTB, CTNNB1, CTSB, CTSH, CTSL, CWC15, CXCL1, CXCL6, CXCL8, CYB5A, CYP4B1, DDIT4, DDX17, DDX21, DDX5, DHRS9, DHX29, DIAPH1, DNAJB1, DUOX2, DUSP1, DUSP10, DYNC1H1, DYNLL1, DYNLT1, EEF1A1, EEF1D, EEF2, EGR1, EIF1, EIF2S2, EIF4A2, EIF4G2, ELF3, ELOB, EMP1, EPAS1, EPCAM, EPS8, ERBIN, ETS2, ETV6, F3, FLII, FNDC3B, FOS, FOSB, FTL, FUT2, FXYD3, G0S2, GABRP, GALNT4, GALNT5, GAPDH, GDF15, GLRX, GLUL, GNG5, GPBP1, GPCPD1, GPX4, GSN, GSR, GSTA1, GSTK1, GSTP1, GUK1, H1-2, HAP1, HBP1, HERPUD1, HINT1, HLA-DRA, HMGN3, HNRNPDL, HNRNPK, HNRNPM, HNRNPU, HPGD, HS3ST1, HSPA1A, HSPA5, HSPA9, HSPB1, HSPD1, HUWE1, IBTK, ID1, IDH1, IER2, IFI27, IFI27L2, IFITM2, IFITM3, IFNAR1, IGFBP3, IL1RN, IRAK3, ISG15, ISG20, ITCH, ITM2B, IVNS1ABP, JUN, JUNB, KIF5B, KLF4, KLF5, KLF6, KRT10, KRT18, KRT19, KRT23, KRT7, KTN1, KYNU, LAMA5, LAMB3, LAMP2, LAMTOR5, LAP3, LCN2, LGALS3, LGALS8, LIMK2, LMAN1, LMAN2, LMNA, LMO7, LPAR6, LRRFIP1, LYPD2, MACC1, MAGED2, MAL2, MCL1, MDH1, MFSD1, MNDA, MORF4L2, MRPS18C, MRPS21, MSMB, MT-ATP6, MT-ATP8, MT-CO1, MT-CO2, MT-CO3, MT-CYB, MT-ND1, MT-ND2, MT-ND3, MT-ND4, MT-ND4L, MT-ND5, MTSS2, MUC1, MUC16, MUC20, MUC4, MUC5AC, MXD1, MYL12A, MYL12B, MYL6, MYO5B, MYO5C, NACA, NAMPT, NAPRT, NBN, NCK1, NCKAP1, NCOA4, NCOA7, NDUFA1, NDUFA13, NDUFB3, NDUFB6, NDUFB9, NDUFC2, NDUFS5, NET1, NFKBIA, NFKBIZ, NIBAN2, NPEPPS, NPM1, NPTN, NQO1, NR4A1, NTS, OAZ1, OCIAD2, OSTC, OTUB1, PABPC1, PARP14, PARP9, PDIA4, PDLIM5, PEBP1, PFDN5, PIK3R3, PLAC8, PLAUR, PLK2, PLSCR1, PLXNB2, PNISR, PNPLA8, POLR2B, POR, PPIA, PPIB, PPP1CB, PPP1R15A, PPP1R2, PPP2R2A, PRDX1, PRDX5, PRDX6, PROM1, PRPF40A, PRSS22, PRSS23, PSAP, PSCA, PSMA4, PSMC3, PSMC6, PSME2, PTMA, PTP4A1, PTPRC, PTPRK, QSOX1, RAB11FIP1, RAB18, RABGAP1L, RAC1, RACK1, RALBP1, RARRES1, RBBP6, RBIS, RBM25, RBM3, RDH10, REEP5, REX1BD, RFK, RGS2, RND3, RNF149, RNF213, RPL10A, RPL13, RPL13A, RPL15, RPL18, RPL18A, RPL19, RPL22, RPL23, RPL24, RPL27, RPL27A, RPL3, RPL30, RPL31, RPL32, RPL35A, RPL37, RPL4, RPL5, RPL7A, RPL8, RPLP0, RPLP1, RPS11, RPS12, RPS13, RPS14, RPS15, RPS15A, RPS16, RPS18, RPS19, RPS20, RPS21, RPS24, RPS27L, RPS3, RPS3A, RPS4X, RPS5, RPS6, RPS8, RSBN1L, RSRC2, S100A2, S100A4, S100A8, S100A9, SAA1, SAA2, SAMD9, SAMHD1, SAR1A, SARAF, SCEL, SCGB1A1, SCNN1A, SCP2, SDC1, SDC4, SEC11C, SEC61G, SELENOP, SELENOW, SERBP1, SERP1, SERPINB1, SERPINB3, SERPINB6, SET, SFPQ, SGK1, SGSM3, SLC12A2, SLC25A5, SLC26A2, SLC4A11, SLC60A1, SLK, SMARCC1, SMCHD1, SNRPE, SOCS6, SOD1, SOD2, SON, SORD, SPATS2L, SPCS1, SPINT2, SPRR3, SPTBN1, SRI, SRP14, SRP9, SRSF3, ST6GAL1, ST6GALNAC1, STAT1, STEAP4, SYF2, SYTL2, TANK, TAP1, TCIM, TFCP2L1, TFF3, TIPARP, TKT, TM9SF3, TMBIM6, TMEM123, TMEM59, TMOD3, TMPRSS4, TMSB4X, TNFAIP2, TNFAIP3, TOB1, TPR, TPT1, TSC22D1, TSC22D3, TSPAN1, TSPAN13, TSPAN8, TSPO, TUBA1B, TXN, TXNIP, TYMP, TYROBP, UAP1, UBA1, UBA52, UBB, UBC, UBE2D2, UBE2L3, UGCG, UGP2, UGT2A2, UQCR10, UQCRH, USP15, USP34, VAMP8, VDAC1, VMO1, VMP1, VSIG2, VSIR, WARS1, WASF2, WDR45B, WDR83OS, WFDC2, YTHDC1, YWHAB, ZDHHC13, ZFP36, ZKSCAN1, ZNF638

Column: NIHMS979718-supplement-Sup_Table_3.xlsx-ExtFig10h_SecPolyp-Unnamed_0
Caption: a reproducible distribution of cell types across patients (Fig. 1b,c; Extended Data Figs. 1c–e&2a–e; **Supplementary Table 3**)
Genes (1375): A4GALT, ACADM, ACBD3, ACP1, ACTB, ACTG1, ACTR1A, ADAM10, ADAM15, ADAM9, ADD3, ADI1, ADIPOR1, ADNP, AEBP2, AFF1, AFF4, AFTPH, AGR2, AGR3, AHCYL2, AHNAK, AHNAK2, AIF1, AIMP1, AK3, AKAP9, AKR1A1, AKR1C3, ALDH1A1, ALDH2, ALDH3A1, ALDH3B1, ALDH9A1, ALDOA, ALG5, ALKBH5, ALKBH7, ALOX15, ANAPC11, ANAPC16, ANAPC5, ANK3, ANKRD36, ANKRD36C, ANKRD37, ANP32B, ANXA2, ANXA7, AP2M1, AP2S1, API5, APIP, APOL1, APOL6, APRT, AQP5, ARF1, ARF4, ARFGEF1, ARFGEF3, ARGLU1, ARHGAP32, ARHGDIB, ARID4B, ARL1, ARL3, ARL5B, ARPC1B, ARPC5, ARPP19, ARRDC1, ARRDC3, ASAH1, ASRGL1, ATF3, ATF4, ATF6, ATL3, ATP1A1, ATP2A2, ATP2C1, ATP2C2, ATP5F1A, ATP5F1B, ATP5F1C, ATP5MC1, ATP5MC2, ATP5MC3, ATP5ME, ATP5MG, ATP5MJ, ATP5MK, ATP5PB, ATP5PD, ATP5PF, ATP6AP2, ATP6V0D1, ATP6V0E1, ATP6V1A, ATP6V1E1, ATP7B, ATP8B1, ATRAID, AURKAIP1, AZIN1, B3GNT7, B4GALT1, BAG5, BAZ1A, BAZ2B, BBX, BCAP29, BCAP31, BCAS1, BCL10, BCL2A1, BCL6, BDH1, BECN1, BLOC1S1, BLTP1, BLVRB, BNIP3L, BOD1L1, BPIFB1, BRD2, BRK1, BST2, BTG1, BTG2, BTG3, BUD23, BUD31, C12orf57, C19orf33, C3, C5orf15, C5orf24, C9orf78, CA12, CALM3, CALML3, CAMTA1, CANX, CAPN13, CAPNS1, CAPRIN1, CAPS, CAPZA2, CARHSP1, CASP3, CASP4, CBX3, CCDC47, CCDC80, CCNC, CCND1, CCNG1, CCNK, CCPG1, CCT2, CCT4, CCT6A, CD164, CD2AP, CD36, CD44, CD47, CD55, CD74, CD81, CD9, CD99, CDC42EP4, CDCP1, CDH1, CDH26, CEACAM5, CEACAM6, CEBPZ, CEMIP2, CERT1, CETN3, CFD, CFDP1, CFL1, CFLAR, CHCHD2, CHD3, CHMP1B, CHMP2B, CHMP3, CHP1, CHST9, CIAO2B, CIB1, CLCN3, CLDN4, CLIC6, CLK1, CLN5, CLTA, CLU, CMPK1, CNBP, CNDP2, CNIH1, CNIH4, CNN3, CNOT1, CNPY2, COA3, COA6, COG5, COMMD3, COMMD6, COMT, COPA, COPE, COPS6, COPS9, COPZ1, COX16, COX17, COX4I1, COX5A, COX6C, COX7A2L, COX7B, COX8A, COXFA4, COXFA4L3, CPNE3, CREB3L2, CREG1, CRIP2, CRYL1, CSNK1A1, CSNK2A1, CST1, CST2, CST3, CST4, CSTA, CTBS, CTDSPL2, CTNND1, CTSB, CTSH, CTSL, CUL5, CUTA, CUX1, CWC15, CXCL1, CXCL17, CXCL6, CXCL8, CYB5R3, CYBA, CYFIP1, CYP2A13, CYP2B6, CYP2F1, CYP4B1, CYSTM1, DAP, DBNL, DCXR, DDIT4, DDOST, DDR1, DDRGK1, DDT, DDX1, DDX17, DDX21, DDX24, DDX5, DERA, DHCR24, DHRS3, DHRS7, DHRS9, DHX29, DHX9, DLD, DLG1, DLG3, DMAC1, DMD, DNAJA2, DNAJA4, DNAJB1, DNAJB12, DNAJB9, DNAJC1, DNASE2, DNPH1, DNTTIP2, DPP7, DPY30, DSG2, DUOX2, DUOXA2, DUSP1, DUSP10, DUSP14, DUSP23, DUSP5, DYNC1H1, DYNC1I2, DYNC1LI2, DYNLL1, DYNLRB1, DYNLT3, EAPP, EBAG9, ECH1, ECHDC1, EEF1A1, EEF1D, EEF2, EFHD2, EFNA1, EFR3A, EGFR, EGLN3, EGR1, EHBP1, EID1, EIF2S1, EIF2S2, EIF2S3, EIF3E, EIF3F, EIF3J, EIF3K, EIF4A2, EIF4B, EIF4EBP2, EIF4G2, EIF6, ELF1, ELF3, ELOB, ELOVL1, ELOVL5, EMC3, EMC7, EMP1, EMP2, ENDOD1, ENO1, ENPP4, ENPP5, EPHX1, EPS8, EPS8L1, EPS8L2, ERCC1, ERGIC1, ERGIC3, ERN2, ERO1A, ERRFI1, ETF1, ETFB, ETNK1, ETS2, ETV6, EXOC1, EXPH5, EZR, F3, FAM107A, FAM174A, FAM177A1, FAU, FBXL5, FBXO32, FCGBP, FDFT1, FDX1, FEM1C, FER1L6, FGFBP1, FKBP2, FLNB, FNBP4, FNDC3A, FNDC3B, FOS, FOSB, FOSL2, FOXA1, FOXN3, FTL, FUCA1, FUS, FXR1, FXYD3, G0S2, G3BP1, G3BP2, GABRP, GALE, GALNT2, GALNT3, GALNT4, GALNT5, GALNT7, GANAB, GAPDH, GAPVD1, GBP1, GCC2, GDE1, GFPT1, GGCT, GGNBP2, GINM1, GIPC1, GLRX, GLRX3, GNA15, GNAI3, GNAQ, GNAS, GNB1, GNB2, GNE, GNG12, GNPNAT1, GNS, GOLGA3, GOLGA5, GOLGB1, GOLPH3, GPAA1, GPBP1, GPBP1L1, GPI, GPRC5A, GPRC5C, GPX4, GRB2, GRHPR, GRSF1, GSN, GSR, GSTA1, GSTK1, GSTP1, GTF2F1, GTF2H5, GTF2I, GUK1, H1-4, H2AJ, H2AZ1, H3-3A, H3-5, H4C3, HACL2, HADHA, HAP1, HCLS1, HDAC2, HEBP2, HELZ, HERPUD1, HES1, HEXA, HEXB, HEXIM1, HIF1A, HIGD2A, HINT1, HINT2, HIPK3, HIVEP1, HK1, HK2, HLA-DPA1, HLA-DRA, HLA-E, HMGN1, HMGN2, HNRNPAB, HNRNPC, HNRNPD, HNRNPH2, HNRNPK, HNRNPM, HNRNPR, HNRNPU, HNRNPUL1, HOOK1, HPGD, HPS3, HS3ST1, HSD17B12, HSP90AB1, HSP90B1, HSPA5, HSPB1, HSPD1, IARS2, IBTK, ICMT, IDE, IDH3A, IDI1, IDO1, IER3, IFI16, IFI27, IFI27L2, IFI30, IFITM2, IFITM3, IFNAR1, IFRD1, IGF1R, IGFBP3, IGFBP5, IK, IL1B, IL33, IL6ST, ILF2, ILF3, IPO7, IQGAP1, IRAK3, IRF6, IRS2, ISG20, ISOC2, ITFG1, ITGA2, ITM2B, ITPRID2, IVNS1ABP, JMJD1C, JUN, JUNB, KARS1, KCNE3, KDELR1, KDELR2, KDM5A, KGD4, KIAA0319L, KIF13B, KLF3, KLF4, KLF5, KLF6, KMT2C, KMT5B, KRAS, KRT18, KRT19, KRT7, KRT8, KRTCAP3, KYNU, LAMA5, LAMB3, LAMTOR3, LAP3, LAPTM5, LARP4B, LASP1, LCN2, LDHA, LDLR, LDLRAP1, LGALS3, LIMK2, LIPA, LMAN1, LMBRD1, LMNA, LMO7, LPAR6, LPCAT4, LRATD1, LRATD2, LRBA, LRP10, LRPAP1, LRRC59, LRRFIP2, LSM14A, LTAP1, LUC7L3, LY6D, LY6E, LYNX1, LYPD2, LYPLA1, LYRM2, LYZ, MACC1, MACF1, MAGED2, MAGT1, MAL2, MANBAL, MAOA, MAP3K8, MBD2, MBNL1, MDH1, MDM2, MEAF6, MESD, METTL5, METTL9, MFSD1, MGAT1, MGLL, MGST1, MGST2, MGST3, MICOS10, MICOS13, MIMS2, MISP, MLF2, MLPH, MNDA, MPC2, MPDU1, MPZL1, MRFAP1, MRPL13, MRPL14, MRPL3, MRPL33, MRPL34, MRPL41, MRPL43, MRPL52, MRPL54, MRPS16, MRPS18A, MRPS33, MRPS5, MRPS7, MSLN, MSMB, MSMO1, MT-ATP6, MT-ATP8, MT-CO1, MT-CO2, MT-CO3, MT-CYB, MT-ND1, MT-ND2, MT-ND4, MT-ND4L, MT-ND5, MT-ND6, MT1E, MT1X, MT2A, MTPN, MTSS2, MUC1, MUC13, MUC16, MUC20, MUC4, MUC5AC, MYADM, MYL6, MYO1B, MYO5B, MYO5C, MYO6, N4BP2L2, NAA20, NAA38, NAA50, NACA, NACA2, NAMPT, NAP1L4, NAPA, NAPRT, NAXE, NBN, NCK1, NCOA4, NCOA7, NCOR1, NDEL1, NDFIP1, NDRG1, NDRG2, NDUFA1, NDUFA11, NDUFA2, NDUFA5, NDUFB11, NDUFB2, NDUFB6, NDUFB7, NDUFS1, NDUFS6, NDUFS7, NDUFV1, NDUFV2, NEK6, NET1, NEU1, NF1, NFAT5, NFE2L2, NFIA, NFKBIA, NHERF1, NHSL3, NIPA2, NIPBL, NMD3, NMT1, NOL7, NOP53, NOS2, NOTCH2, NPC2, NPDC1, NPM1, NPTN, NR1D2, NR1H2, NR4A1, NRBP1, NRP2, NT5C2, NT5DC1, NTS, NUDC, NUDT3, NUP50, NUP98, OAS1, OAZ1, OCIAD1, ODF2L, OLA1, OPTN, OSBPL2, OSBPL8, OSTC, OSTF1, OXCT1, P4HA1, P4HB, PABPC1, PAFAH1B2, PAIP2, PAM, PARD6B, PARK7, PARM1, PARP14, PARP9, PCM1, PCMT1, PCYOX1, PDCD6, PDHB, PDIA4, PDIA6, PDLIM4, PDXDC1, PEBP1, PELI1, PER2, PET100, PFDN1, PFDN5, PFKP, PFN1, PFN2, PGAM1, PGD, PGK1, PGLS, PGRMC1, PHACTR2, PHB2, PHF14, PHF3, PHLDA2, PI3, PIGR, PIGT, PIK3C2A, PJA2, PKM, PKN2, PKP2, PLA2G12A, PLAC8, PLBD1, PLK2, PLP2, PLS3, PLSCR1, PLXNB2, PMAIP1, PNISR, PNPLA2, POC1B, POLDIP2, POLR1D, POLR2A, POLR2B, POLR2K, PPA2, PPDPF, PPIA, PPIB, PPIC, PPM1A, PPP1CB, PPP1CC, PPP1R12A, PPP1R15A, PPP1R15B, PPP1R2, PPP1R7, PPP2R1A, PPP2R2A, PPP4R1, PPP4R3B, PPTC7, PRDM2, PRDX1, PRDX2, PRDX4, PRDX5, PRDX6, PRELID1, PRELID3B, PRKAR1A, PRKCSH, PROM1, PRP4K, PRPF40A, PRPF8, PRR13, PRR15, PRRC1, PRRC2C, PRSS23, PRSS8, PRXL2A, PSAP, PSCA, PSD3, PSENEN, PSMA3, PSMA5, PSMB3, PSMB6, PSMB7, PSMB8, PSMD10, PSMD12, PSMD14, PSMD2, PTBP1, PTBP3, PTHLH, PTMA, PTP4A1, PTPN1, PTPN2, PTPRC, PTPRF, PTS, PUF60, PUM1, PUM2, PYGB, PYURF, QSOX1, RAB10, RAB11A, RAB11FIP1, RAB1A, RAB25, RAB27B, RAB2A, RAB6A, RAB7A, RABAC1, RABGAP1L, RABGGTB, RAC1, RACK1, RAF1, RAN, RANBP2, RAP1B, RARRES1, RBBP4, RBBP7, RBM23, RBM3, RBM47, RC3H1, RCOR3, REEP3, REEP5, RER1, REST, REX1BD, RFK, RGS2, RHBDD2, RHOA, RHOB, RHOC, RHPN2, RIOK3, RNF11, RNF141, RNF145, RNF149, RNF152, RNF181, RNF19A, RNF213, RPL10A, RPL11, RPL12, RPL13, RPL13A, RPL14, RPL15, RPL18, RPL19, RPL22, RPL23A, RPL24, RPL26, RPL27, RPL27A, RPL3, RPL30, RPL31, RPL32, RPL35A, RPL4, RPL5, RPL7A, RPL7L1, RPL8, RPLP0, RPLP1, RPN1, RPRD1A, RPS11, RPS12, RPS13, RPS14, RPS15, RPS16, RPS18, RPS19, RPS20, RPS21, RPS24, RPS27L, RPS3, RPS4X, RPS5, RPS6, RPS8, RPS9, RPSA, RRAGD, RSBN1L, RSL24D1, RSRC2, RTCB, RTN4, RUNX1, RWDD1, S100A10, S100A16, S100A8, S100A9, S100P, SAA1, SAA2, SAMHD1, SAP30BP, SAR1A, SARAF, SAT1, SBDS, SCAF11, SCAMP2, SCAND1, SCCPDH, SCEL, SCFD1, SCGB1A1, SCGB2A1, SCIN, SCNN1B, SCPEP1, SCYL2, SDC4, SDCBP, SDCBP2, SDHB, SDR16C5, SEC11A, SEC11C, SEC13, SEC14L1, SEC61A1, SEC61B, SEC62, SEL1L3, SELENOM, SELENOP, SELENOS, SELENOT, SELENOW, SEMA3C, SERBP1, SERINC2, SERINC3, SERINC5, SERP1, SERPINB2, SERPINB3, SERPINB6, SERPINB8, SERPINF1, SERTAD1, SET, SF3B1, SF3B5, SFT2D1, SGK1, SGMS2, SGPL1, SGSM3, SH3BGRL2, SHISA5, SHROOM3, SHTN1, SIK1, SINHCAF, SIVA1, SLAIN2, SLC12A2, SLC16A9, SLC1A5, SLC25A24, SLC25A25, SLC25A3, SLC25A36, SLC25A4, SLC25A5, SLC25A6, SLC26A2, SLC27A2, SLC2A1, SLC35A3, SLC35F5, SLC38A1, SLC38A10, SLC39A7, SLC3A2, SLC44A4, SLC4A11, SLC4A4, SLC60A1, SLC6A6, SLC6A8, SLC9D1, SLITRK6, SLU7, SMAP1, SMC3, SMCHD1, SMDT1, SMIM19, SNAP23, SNAPC3, SNRPD1, SNRPD3, SNRPE, SNU13, SNX2, SNX3, SOCS6, SOD2, SON, SORD, SORL1, SP100, SP3, SPAG4, SPATS2L, SPCS1, SPDEF, SPEN, SPINT1, SPINT2, SPRR3, SPTLC1, SPTSSA, SRGN, SRP14, SRPRB, SRSF2, SRSF3, SRSF6, SRSF9, SSR4, SSRP1, ST6GAL1, ST6GALNAC1, STARD7, STAT1, STAT3, STING1, STK24, STN1, STX10, STX12, STX7, STXBP3, SUB1, SUCLG2, SUDS3, SUMF2, SUMO2, SUMO3, SUOX, SVIP, SWAP70, SYBU, SYF2, SYNCRIP, SYNE2, SYNGR2, SYPL1, SYT8, TACC2, TACSTD2, TAF13, TAF7, TAGLN2, TANK, TAOK1, TAP1, TBC1D9B, TCEA3, TCEAL9, TCF25, TCIM, TENT5A, TENT5C, TES, TEX264, TF, TFCP2L1, TFF3, TFG, THUMPD3, TIMM17A, TIMP1, TIPARP, TJP3, TKT, TLE5, TM2D1, TM9SF3, TMA7, TMBIM1, TMBIM6, TMC5, TMCO1, TMED5, TMED7, TMED9, TMEM106B, TMEM123, TMEM125, TMEM134, TMEM141, TMEM14B, TMEM14C, TMEM154, TMEM165, TMEM183A, TMEM256, TMEM45B, TMEM50A, TMEM59, TMEM87B, TMEM9B, TMF1, TMPRSS2, TMPRSS4, TMSB10, TMSB4X, TMT1A, TMX4, TNFAIP2, TNFAIP3, TNFRSF12A, TNFRSF14, TNFRSF21, TNFSF10, TNIP1, TOB1, TOB2, TOM1L1, TOMM20, TOMM7, TP53RK, TPD52L2, TPGS2, TPI1, TPM1, TPR, TPT1, TRA2A, TRA2B, TRAK1, TRAK2, TRIB1, TRIM2, TRIM22, TRIM26, TRIM29, TRIM38, TRIP11, TRIP12, TSC22D1, TSC22D3, TSN, TSPAN1, TSPAN13, TSPAN3, TSPAN8, TSPO, TTC3, TTC9, TUBA1B, TUBA1C, TUBB2A, TUBB4B, TXN, TXN2, TXNDC12, TXNDC17, TXNDC9, TYMP, TYROBP, U2AF1, UAP1, UBA52, UBAP1, UBAP2L, UBB, UBE2A, UBE2B, UBE2E1, UBE2I, UBE2J1, UBE2J2, UBE2K, UBE2L3, UBE2V2, UBE4A, UBL3, UBQLN1, UBXN1, UFC1, UFD1, UFM1, UGCG, UGT2A2, UHMK1, UQCC2, UQCRC1, UQCRC2, UQCRH, UROS, USP14, USP15, USP22, USP34, USP53, USP54, USP9X, UTP11, VAMP8, VAPA, VASP, VCL, VCP, VDAC3, VEGFA, VGLL4, VMO1, VMP1, VPS13A, VPS13C, VPS13D, VPS29, VPS35, VSIR, VTA1, WAC, WARS1, WASL, WBP11, WDR83OS, WEE1, WFDC2, WIPF2, WLS, WTAP, WWTR1, XBP1, XPO1, XRN1, YARS1, YIPF6, YME1L1, YPEL2, YTHDC1, YTHDF3, YWHAB, YWHAG, YWHAQ, YWHAZ, ZBTB38, ZBTB7A, ZBTB7C, ZC3H11A, ZDHHC13, ZDHHC20, ZDHHC5, ZFAND5, ZFAND6, ZFP36, ZFP36L2, ZFYVE21, ZMYM2, ZNF207, ZNF292, ZNF638, ZRANB2

Column: NIHMS979718-supplement-Sup_Table_4.xlsx-Basal_Cell_Sig-ACTA2
Caption: a large effect size between disease states (Fig. 4b,c; Extended Data Fig. 8a; Methods; **Supplementary Table 4**)
Genes (72): AJUBA, ANLN, AQP3, ASCL2, BARX2, BMP7, BNC1, CCL20, CD109, CLDN1, COL17A1, COL18A1, DKK3, DLC1, DLK2, DLL1, DST, EGFR, EPHB4, ETV4, FBLN1, FBN2, FSCN1, FSTL1, FSTL3, GFRA1, HLF, ICAM1, IL1R2, IL1RN, ITGA6, ITGB4, JAG2, KRT14, KRT17, KRT5, LAMA3, LAMB3, LMO1, LTBP4, MARCKS, MARCKSL1, MSN, MYC, NGFR, NOTCH1, NTF3, PDGFC, PPP2R2C, PTCH2, PTN, SCHIP1, SERPINB5, SFRP1, SNAI2, SOCS3, SPARC, SPRY1, TBX2, TGFB1, TGFBI, TGFBR3, TNC, TNS1, TP63, TPM2, TRIM29, TUBB6, UNC5B, WNT3A, WNT5B, WNT9A

Column: NIHMS979718-supplement-Sup_Table_4.xlsx-IL4andIL13-POSTN
Caption: a large effect size between disease states (Fig. 4b,c; Extended Data Fig. 8a; Methods; **Supplementary Table 4**)
Genes (25): ALOX15, ATP13A5, CA2, CCL26, CD36, CD44, CDH26, CH25H, CST1, DSE, FETUB, GGH, KCNJ16, KCNS3, PLS1, SERPINB10, SERPINB13, SERPINB2, SERPINB4, SH2D1B, SLC16A9, SLC26A4, SLC39A8, SLC5A8, TMEM71

Column: NIHMS979718-supplement-Sup_Table_4.xlsx-IL4-NOS2
Caption: a large effect size between disease states (Fig. 4b,c; Extended Data Fig. 8a; Methods; **Supplementary Table 4**)
Genes (98): ADAMTS9, ANKRD45, ANLN, ANO1, ARHGAP11A, ASPM, BCL2L15, BRCA1, BUB1, CALHM5, CCNA2, CCNB1, CCNB2, CD274, CDC45, CDCA2, CDK1, CDKN3, CENPE, CENPF, CENPK, CEP55, CLSPN, CSN1S1, CST2, CTSC, DEPDC1, DIAPH3, DLGAP5, DPP4, ESCO2, FAM111B, FAP, FBP1, FBXW10B, GCNT4, GEN1, HAS2, HCAR3, HMMR, KIF11, KIF14, KIF15, KIF18A, KIF20A, KIF20B, KIF23, KNL1, LGI1, LOX, LOXL4, MKI67, MYOT, NCAPG, NTS, NUF2, NUSAP1, ODAM, PBK, PCSK6, PDCD1LG2, PLK4, POC1B-GALNT4, PRKD1, RAD51AP1, RASGRP1, RIGI, RUMY2, SELP, SERTAD4, SGO1, SHCBP1, SKA1, SKA2, SKA3, SLC35G1, SLC5A1, SLC9A3, SLCO1B3, SMC4, SPC25, SPDL1, SPINK5, SULT1E1, TBC1D19, TLR4, TMTC3, TNC, TNFAIP6, TOP2A, TPX2, TRPM6, TTK, TYMS, UAP1, UBD, USP54, ZNF682

Column: NIHMS979718-supplement-Sup_Table_4.xlsx-IL13-PRB2
Caption: a large effect size between disease states (Fig. 4b,c; Extended Data Fig. 8a; Methods; **Supplementary Table 4**)
Genes (94): ALKAL1, ALPL, ANG, ANO1, APCDD1, ATOH8, C1QTNF1, CANT1, CAPN14, CD55, CDC42EP5, CEACAM5, CEMIP, CHST6, CISH, CLDN5, CPA4, CSTA, CYP26A1, CYP27B1, CYP2C18, DDX60, DEFB1, DUOX1, DUOX2, DUOXA2, ELOVL5, FAM3B, FCGBP, FOXA3, GADD45G, GCNT3, GSN, HPDL, HPGD, HS3ST1, HYAL1, IL19, ITLN1, KLF4, KLK7, KRT16, KYAT1, LRRC31, LYNX1, LYZ, MAOA, MCUB, MMP28, MUC13, MUC5AC, NAPRT, NFE2, NOS2, NTRK1, PADI3, PRB1, PRB3, PRB4, PRR4, RAET1L, RNASE4, RNF39, S100P, SACK1D, SDCBP2, SERPINB11, SERPINB3, SERPINB7, SGK1, SLC22A16, SLC6A12, SLC6A14, SLC7A1, SLC9B2, SNPH, SOCS1, SPDEF, SPINK1, SPRR1A, SPRR2A, SPRR3, SUSD2, TMPRSS2, TNFRSF6B, TPK1, TRAK1, TRIB3, TRPV6, TSPAN8, VSIG2, VWF, WARS1, ZNF808

Column: NIHMS979718-supplement-Sup_Table_4.xlsx-IFNgamma-CXCL10
Caption: a large effect size between disease states (Fig. 4b,c; Extended Data Fig. 8a; Methods; **Supplementary Table 4**)
Genes (178): ACKR4, AIM2, APOBEC3G, APOL1, APOL2, APOL3, APOL4, APOL6, ASPHD2, ATP10A, BATF2, BCL2L14, BTN3A1, BTN3A2, BTN3A3, C1R, C4B, CALCRL, CASP1, CASP10, CASP7, CASP8, CCDC68, CCDC85C, CCL2, CD274, CIITA, CMPK2, CRISPLD1, CSF1, CX3CL1, CXCL11, CXCL9, DDX60, DDX60L, DHX58, DOC2B, DTX3L, DUOX2, DUOXA2, EDNRA, EPSTI1, ERAP2, ETV7, FAM117B, FAM20A, FBXO6, FRMD3, GBP1, GBP2, GBP3, GBP4, GBP5, GBP6, GBP7, GCH1, GIMAP2, GRAMD2B, HAPLN3, HCAR3, HEG1, HELZ2, HERC5, HERC6, HLA-DMB, ICAM1, IDO1, IFI30, IFI35, IFI44, IFI44L, IFI6, IFIH1, IFIT1, IFIT2, IFIT3, IFIT5, IFITM1, IL31RA, IL32, IL7, IRF1, IRF8, IRF9, ISG15, JAK2, KDR, KLHDC7B, LAMP3, LAP3, LRCH2, LYPD5, MCUB, MLKL, MRAS, MSRB1, MX1, MX2, NDUFC2-KCTD14, NLRC5, NMI, NNMT, NOS2, NRG1, NUB1, OAS1, OAS2, OAS3, OASL, PARP12, PARP14, PARP9, PDCD1LG2, PDP1, PLCH1, PLSCR1, PLSCR4, PMAIP1, PML, PRDM1, PSMB10, PSMB8, PSMB9, RASGRP3, RFX5, RHBDF2, RIGI, RIPK2, RNF19B, RNF213, RSAD2, RTP4, SAMD9L, SAMHD1, SECTM1, SERPING1, SFMBT2, SLC15A3, SLC2A12, SLFN11, SNTB2, SOCS1, SOCS3, SP100, SP110, ST8SIA4, STARD5, STAT1, STAT2, STX11, STXBP1, SULF1, TAP1, TAP2, TGM2, TIFA, TLR3, TMEM140, TMEM229B, TMPRSS3, TNFSF10, TRANK1, TRIB2, TRIM21, TRIM22, TRIM25, TYMP, UBD, UBE2L6, USP18, VPS9D1, VSNL1, WARS1, XAF1, XRN1, ZC3HAV1, ZNF114, ZNFX1

Column: NIHMS979718-supplement-Sup_Table_4.xlsx-IFNalpha-CXCL10
Caption: a large effect size between disease states (Fig. 4b,c; Extended Data Fig. 8a; Methods; **Supplementary Table 4**)
Genes (189): ABCD1, ACE2, ACKR4, ADAR, AIM2, APOBEC3F, APOBEC3G, APOL1, APOL2, APOL3, APOL4, APOL6, ATP10A, BATF2, BCL2L14, BLZF1, BRIP1, BST2, BTN3A1, BTN3A3, CASP1, CCNA1, CCND3, CD274, CD38, CD68, CLEC7A, CMPK2, CMTR1, CNP, CX3CL1, CXCL11, DDX60, DDX60L, DHX58, DTX3L, DUOX2, DUOXA2, EHD4, EIF2AK2, EPSTI1, ERAP2, ETV7, FRMD3, FYB1, GALM, GBP1, GBP2, GBP3, GBP4, GBP5, GCA, GIMAP2, GMPR, GNB4, GSDMB, HDX, HELZ2, HERC5, HERC6, HESX1, HSH2D, HSPA1B, IDO1, IFI27, IFI35, IFI44, IFI44L, IFI6, IFIH1, IFIT1, IFIT2, IFIT3, IFIT5, IFITM1, IRF1, IRF7, IRF9, ISG15, ISG20, JAK2, KCNE4, KRT24, LAMP3, LAP3, LGALS9, LGALS9C, LIFR, MASTL, MCUB, MLKL, MOV10, MUC15, MX1, MX2, MYD88, NDUFC2-KCTD14, NLRC5, NMI, NT5C3A, NT5E, NUB1, NUPR1, OAS1, OAS2, OAS3, OASL, OGFR, PARP10, PARP12, PARP14, PARP9, PDCD1LG2, PGAP1, PHF11, PLAAT2, PLAC8, PLEKHA4, PLEKHH1, PLSCR1, PML, PNPT1, PPM1K, PRKD2, PSMB9, RABGAP1L, RASGRP3, RBM11, RBM43, RIGI, RNF114, RNF19B, RNF213, RSAD2, RTP4, RUBCN, SAMD9, SAMD9L, SAMHD1, SECTM1, SERPING1, SHFL, SIDT1, SLC15A3, SLC25A28, SLFN12, SOCS1, SP100, SP110, SP140L, ST8SIA4, STARD5, STAT1, STAT2, SYNPO2, TAP1, TAP2, TCF4, TDRD7, TENT5A, TGM2, THEMIS2, TLR2, TLR3, TMEM140, TMEM229B, TMEM62, TNFSF10, TNFSF13B, TOR1B, TRANK1, TRIM14, TRIM21, TRIM22, TRIM25, TRIM38, TRIM5, TYMP, UBA7, UBE2L6, USP18, WARS1, XAF1, XRN1, ZBP1, ZC3HAV1, ZFYVE26, ZNF618, ZNFX1
